Paper: PMC12683392
Gene lists read by software from the paper's tables and supplementary files (Rummagene). Names were converted to human gene symbols, whatever the organism studied; row order is not kept.

Column: tau-14-11-3696-supplementary.pdf-0-group_group
Genes (36): CNTN4 PENK PAGE4 SEMA3E LTBP4 IGF1 EMCN MSMO1 CHGB GALNT1 CALCRL ADH1B ATRNL1 PTN STEAP4 BCHE ADGRL4 ASPN MUC12 CHL1 TSPAN8 CXCL13 NRK SMOC1 MYOT EPHA7 LUM MMRN1 NR4A2 MFAP5 LPL FABP4 PLP1 CDH19 NDNF AQP1
